Paper: PMC11176926
Gene lists read by software from the paper's tables and supplementary files (Rummagene). Names were converted to human gene symbols, whatever the organism studied; row order is not kept.

Column: main.nxml-Table_1-Gene
Genes (5): BGLAP, DMP1, DSPP, GAPDH, VEGFA
